Paper: PMC2735650
Gene lists read by software from the paper's tables and supplementary files (Rummagene). Names were converted to human gene symbols, whatever the organism studied; row order is not kept.

Column: pcbi.1000512.s006.xls-Loci_in_KEGG_hsa04010-Gene_name_from_Entrez
Caption: for components of the MAP kinase pathway, which contains MEK (Figure 3B, upper panel, **Table S5**)  KEGG 04010 MAPK loci(0.05 MB XLS)  Click here for additional data file
Genes (261): PLA2G12B, FGF9, MAPK12, PTPRR, NLK, AKT3, CACNA1E, RAC1, RPS6KA2, TGFB3, RAP1B, MAP3K12, TNFRSF1A, FGF11, MRAS, RPS6KA5, MAP4K4, MAP2K7, MYC, HSPA1B, FGF10, CACNA1H, DUSP10, TAOK2, HSPA1A, TAOK3, DUSP1, NFKB1, MAP2K3, FGF19, MAP3K13, MAP2K1, FGF4, MAPK8IP1, NFATC4, GADD45A, CACNA2D1, FGF20, FGF12, CACNG1, MAP2K5, PLA2G2A, FGF23, PPP3CB, TGFBR1, MAPKAPK3, AKT1, STK3, PLA2G2E, CACNB3, RAF1, PRKX, DDIT3, MAP3K6, DUSP5, FGFR2, MAPK3, STMN1, CACNB2, SRF, MAP3K8, MAP2K4, PRKCA, CDC25B, DUSP16, NGF, PRKCB, CACNG8, NR4A1, MAP2K2, PLA2G1B, DUSP9, MAP3K4, FGF17, DUSP14, CACNA1G, RASGRP2, CACNA1D, MAPK8IP2, FLNB, RAC3, FGF13, IL1A, RASGRP4, RRAS, FGFR4, IL1R1, FGF2, FGF16, RAPGEF2, CACNA1C, NRAS, MOS, FLNC, HRAS, PRKACG, GADD45G, NF1, FGF5, MAPK11, CACNA2D4, BRAF, FGF21, CACNA2D3, DUSP6, HSPA1L, FGF1, TAB2, TGFB1, RPS6KA4, MAPK8IP3, FGF6, CACNB1, PPP3CA, MKNK1, HSPB1, ARRB1, MECOM, DUSP4, PTPN7, PPP3R1, MAP3K2, CD14, RPS6KA6, PAK2, MAP4K2, IL1B, MAPK14, PRKACA, PTPN5, NFKB2, MAPK9, GNA12, ELK1, IKBKB, MAP3K14, MEF2C, CACNG7, BDNF, FAS, MAPK7, CACNA2D2, TAOK1, MAPK8, AKT2, IL1R2, DUSP7, MAP3K7, MKNK2, MAPKAPK5, CDC42, PPP3CC, PPM1B, FGF22, FOS, RPS6KA3, ECSIT, MAX, PAK1, RASA2, CRK, ATF4, CACNA1F, MAPK10, FLNA, CACNG2, PDGFRA, STK4, FASLG, MAP4K1, RASGRF1, FGFR3, GRB2, RAC2, FGF18, EGFR, TAB1, DUSP8, DUSP2, TRAF6, NTRK1, RPS6KA1, JUND, PLA2G6, PPP3R2, RASGRF2, ACVR1C, PDGFRB, GNG12, CACNA1A, SOS2, ARRB2, RASGRP1, TP53, PLA2G2D, PLA2G12A, NFATC2, PLA2G10, CASP3, MAP3K20, PPP5C, CACNG3, CACNA1I, MAPK1, PLA2G3, RASA1, PDGFB, CACNB4, TNF, JUN, KRAS, CACNG4, SOS1, PDGFA, TGFBR2, MAP2K6, CRKL, DUSP3, CACNA1S, FGFR1, PPM1A, HSPA8, TGFB2, MAP4K3, MAP3K5, FGF8, CHUK, FGF7, NTRK2, EGF, IKBKG, RAP1A, FGF3, DAXX, MAPK13, ACVR1B, PLA2G4A, CACNG5, TRAF2, CACNA1B, RRAS2, MAP3K1, LAMTOR3, ATF2, PRKCG, PLA2G2F, FGF14, MAP3K10, HSPA2, NTF3, PLA2G4B, GADD45B, CACNG6, RASGRP3, MAP3K3, MAPKAPK2, PRKACB, ELK4, PLA2G5, MAPT, NTF4

Column: pcbi.1000512.s006.xls-Loci_in_KEGG_hsa04010-Name_of_kinase_in_Bantscheff_et_al_2007_and_in_Figure_5a
Caption: for components of the MAP kinase pathway, which contains MEK (Figure 3B, upper panel, **Table S5**)  KEGG 04010 MAPK loci(0.05 MB XLS)  Click here for additional data file
Genes (22): MAP3K1, RPS6KA3, MAP3K20, GCK, MAP3K4, MAP3K5, ACVR1B, MAP2K2, MAP3K2, MAPK8, TAOK2, BRAF, RPS6KA2, RPS6KA1, FGFR1, MAP3K3, MAP4K1, NTRK1, NLK, MAPK9, MAP2K5, FGFR3

Column: pcbi.1000512.s007.xls-205_probesets_in_KEGG_hsa04110-Gene_name_in_KEGG_hsa04110
Caption: two distinct dose regions, based on the distribution of EC50s for individual response transcripts (**Table S6**)  KEGG 04110 cell cycle response transcripts(0.06 MB XLS)  Click here for additional data file
Genes (100): YWHAZ, GSK3B, CDKN2D, HDAC1, SMAD3, ORC4, CCNE2, EP300, ANAPC2, BUB1B, CCND3, PTTG2, TFDP1, RB1, CDC14A, RBX1, BUB1, YWHAE, CDK6, MCM2, CCNA2, E2F5, CCNB1, MDM2, MCM5, FZR1, CDKN2A, ORC3, MCM4, ORC2, CDKN1A, CDK7, ANAPC10, CDKN2B, ANAPC1, SKP2, RBL2, SMAD2, ATM, CDK4, ATR, YWHAB, CDK2, MAD2L1, CDC6, TGFB3, CDC16, CCNE1, PLK1, PKMYT1, ANAPC5, CDKN1B, CDC14B, WEE1, PTTG1, YWHAQ, MCM7, DBF4, TGFB2, SMAD4, HDAC2, E2F4, TP53, CDKN1C, CDC25C, YWHAH, CDC20, CDC25A, MAD1L1, CDC25B, CCNA1, GADD45G, BUB3, CHEK1, CDC27, CDC23, CCNH, GADD45B, CUL1, SKP1, ABL1, PRKDC, CDKN2C, MCM3, CCND2, ORC1, ESPL1, SMC1A, SFN, CREBBP, CDC45, CCNB2, PCNA, ORC5, CHEK2, TGFB1, CDC7, MCM6, ORC6, CCND1
